Gene lists read by software from the paper's tables and supplementary files (Rummagene). Names were converted to human gene symbols, whatever the organism studied; row order is not kept.

Genes (8): SLC3A2, GAPDH, CHAC1, GPX4, ATF4, EIF2AK3, SLC7A11, ATF6
Column: or-46-05-8191.nxml--Primary_antibodies
Caption: h at room temperature. The membranes were then incubated with primary antibodies (listed in **Table II**)  Antibodies used for western blot analysisATF4SLC7A11ATF6p-eIF2αeIF2αGPX4SLC3A2CHAC1p-IRE1αIRE1αPERKp-PERKGAPDHHistone H3IgG-horseradish peroxidase

Paper: PMC8485000
